Paper: PMC6972567
Gene lists read by software from the paper's tables and supplementary files (Rummagene). Names were converted to human gene symbols, whatever the organism studied; row order is not kept.

Column: JCPH-60-86.nxml--Enzyme
Caption: assess the in vivo activities of the different CYP enzymes are presented in Table **1**  Phenotyping Probe Substrates and Metrics Used in the StudyCYP1A2CYP2C9CYP2C19CYP2D6CYP3A
Genes (5): CYP2C9, CYP3A4, CYP1A2, CYP2C19, CYP2D6
